Paper: PMC9475292
Gene lists read by software from the paper's tables and supplementary files (Rummagene). Names were converted to human gene symbols, whatever the organism studied; row order is not kept.

Column: DataSheet2.xlsx-supptable1-Supplementary_Table_1_Olink_Proteomics_inflammatory_panel_and_missing_data_frequency
Caption: Click here for additional data file
Genes (77): ADA, ARTN, AXIN1, CCL11, CCL13, CCL19, CCL2, CCL20, CCL23, CCL25, CCL28, CCL3, CCL4, CCL7, CCL8, CD244, CD274, CD40, CD5, CD6, CD8A, CDCP1, CSF1, CST5, CX3CL1, CXCL1, CXCL10, CXCL11, CXCL5, CXCL6, CXCL8, CXCL9, DNER, FGF19, GDNF, HGF, IFNG, IL10, IL10RA, IL10RB, IL12B, IL13, IL17A, IL17C, IL18, IL2, IL20RA, IL2RB, IL33, IL4, IL5, IL6, IL7, KITLG, LIF, LIFR, LTA, MMP10, NGF, NRTN, NTF3, OSM, S100A12, SIRT2, SLAMF1, STAMBP, SULT1A1, TGFA, TNF, TNFRSF11B, TNFRSF9, TNFSF10, TNFSF11, TNFSF12, TNFSF14, TSLP, VEGFA

Column: DataSheet2.xlsx-supptable4-Unnamed_1; DataSheet2.xlsx-supptable5-Unnamed_1; DataSheet2.xlsx-supptable6-Unnamed_1; DataSheet2.xlsx-supptable7-Supplementary_Table_7_Sex-specific_differences_in_protein_concentrations
Caption: Click here for additional data file
Genes (65): ADA, AXIN1, CCL11, CCL13, CCL19, CCL2, CCL20, CCL23, CCL25, CCL28, CCL3, CCL4, CCL7, CCL8, CD244, CD274, CD40, CD5, CD6, CD8A, CDCP1, CSF1, CST5, CX3CL1, CXCL1, CXCL10, CXCL11, CXCL5, CXCL6, CXCL8, CXCL9, DNER, FGF19, GDNF, HGF, IFNG, IL10, IL10RA, IL10RB, IL12B, IL17A, IL17C, IL18, IL6, IL7, KITLG, LIFR, LTA, MMP10, NTF3, OSM, S100A12, SIRT2, SLAMF1, STAMBP, SULT1A1, TGFA, TNF, TNFRSF11B, TNFRSF9, TNFSF10, TNFSF11, TNFSF12, TNFSF14, VEGFA
